Gene lists read by software from the paper's tables and supplementary files (Rummagene). Names were converted to human gene symbols, whatever the organism studied; row order is not kept.

Genes (16): AXL, C3, CD14, CLEC7A, CSF1, CYP2S1, DOCK2, ELMO1, FYN, IFNG, PECAM1, RAPGEF3, SERPINE1, SFTPD, TLR3, TLR9
Column: gutjnl-2017-314184.nxml--Unnamed_3
Caption: increases in pathways associated with the clearance of necrotic and apoptotic cells (figure 4B–D, **table 2**)  Genes overexpressed (A) and underexpressed (B) in patients with ACLF versus healthy controls. Quantitative RT-PCR data from n=4 patients of each group in triplicate. Fold difference >1.99Gene symbolAXLC3CD14CLEC7ACSF1CYP2S1DOCK2ELMO1FYNIFNGPECAM1RAPGEF3SERPINE1SFTPDTLR3TLR9

Paper: PMC5969362
